Paper: PMC9067156
Source: Rummagene, which extracts columns of genes from supplementary tables. Genes are given as human symbols even where the study used another organism, and not in the table's order.

Column: MOL2-16-1816-s013.docx-1-Genes
Genes (5): ACTB PDGFRB RELA SNAI1 UGDH

Column: MOL2-16-1816-s009.xlsx-PerseusOutputData-Gene_Name
Genes (864): AARS1 AASDHPPT ACAT1 ACAT2 ACLY ACOT7 ACSL3 ACTA1 ACTB ACTG1 ACTN1 ACTN4 ACTR1A ACTR3 ACY1 ADRM1 AHCY AHNAK AHNAK2 AHSA1 AIF1L AIFM1 AIP AK2 AKAP12 AKR1B1 AKR1C2 AKR1C3 ALDH18A1 ALDH7A1 ALDOA ALYREF ANO2 ANPEP ANXA1 ANXA11 ANXA2 ANXA4 ANXA7 AP2B1 APEH APEX1 API5 APMAP ARCN1 ARF3 ARF4 ARF5 ARHGDIA ARHGEF11 ARL6IP1 ARPC1B ARPC2 ARPC3 ARPC5 ASF1B ASL ASNS ASS1 ATAD3B ATIC ATP1A1 ATP2A2 ATP5F1A ATP5F1B ATP5F1D ATP5PB ATP5PO ATP6V1A BAG3 BIN1 BOLA2 BRIX1 BSG BTF3 BUB3 BYSL C1QBP C8orf33 CACYBP CAD CALD1 CALR CALU CAND1 CANX CAP1 CAPG CAPN1 CAPN2 CAPNS1 CAPZA1 CAPZB CARS1 CAST CAV1 CAVIN1 CAVIN2 CBR3 CCN2 CCT2 CCT3 CCT4 CCT5 CCT6A CCT6B CCT7 CCT8 CD109 CD2BP2 CD44 CD59 CD70 CDC37 CDC42 CDH6 CDKN2A CDV3 CEP41 CFL1 CHD5 CHORDC1 CHTOP CKAP4 CKB CKMT1A CLEC5A CLIC1 CLIC4 CLINT1 CLTC CNBP CNN2 CNN3 CNOT12 COPA COPB1 COPB2 COPG1 COPS4 CORO1A CORO1B CORO1C COTL1 CRIP1 CRIP2 CRYBG1 CRYZ CS CSDE1 CSE1L CSNK2A1 CSNK2B CSRP1 CSTB CTNNA1 CTNNB1 CTNND1 CTPS1 CTSB CTSZ CYP51A1 DARS1 DAZAP1 DBN1 DBNL DDB1 DDOST DDX1 DDX17 DDX21 DDX39B DDX3X DDX5 DDX6 DFFA DHCR7 DHRS4 DHX15 DHX9 DKC1 DKK1 DLD DLST DNAJA1 DNAJA2 DPM3 DPP3 DPYSL2 DPYSL3 DRAP1 DSP DSTN DTYMK DUT DYNC1H1 DYNLL2 EBP ECHS1 EDF1 EEF1A1 EEF1B2 EEF1D EEF1G EEF2 EFTUD2 EGFR EHD2 EHD4 EIF2A EIF2AK1 EIF2B1 EIF2S1 EIF2S2 EIF2S3 EIF3A EIF3C EIF3E EIF3F EIF3G EIF3I EIF3L EIF4A1 EIF4A3 EIF4B EIF4G1 EIF4G3 EIF4H EIF5A EIF6 ELAVL1 EMD ENO1 EPRS1 ERP44 ESYT1 ETF1 ETFB EZR FABP5 FAM120A FASN FBL FDFT1 FEN1 FH FHL2 FKBP1A FKBP3 FKBP4 FKBP5 FKBP9 FLNA FLNB FLNC FN1 FSCN1 FTH1 FUBP1 FUBP3 FUS G3BP1 G3BP2 G6PD GANAB GAPDH GART GBE1 GCLC GCN1 GDI2 GFUS GHITM GLS GLUL GMPPB GNAI2 GNB1 GNG12 GOT1 GOT2 GPI GRSF1 GSPT1 GSR GSS GTF2I H1-10 H1-2 H1-4 H1-5 H2AC20 H2AC21 H2AZ2 H2BC18 H3C1 H3C15 H4C1 HADHA HADHB HAT1 HDAC1 HDLBP HINT1 HK1 HMGA1 HMGA2 HMGB1 HMGB2 HMGCS1 HMGN2 HNRNPA0 HNRNPA1 HNRNPA2B1 HNRNPA3 HNRNPAB HNRNPC HNRNPD HNRNPF HNRNPH1 HNRNPH3 HNRNPK HNRNPL HNRNPM HNRNPR HNRNPU HP1BP3 HPCAL1 HPRT1 HSD17B10 HSD17B4 HSP90AA1 HSP90AB1 HSP90B1 HSPA1A HSPA4 HSPA5 HSPA8 HSPA9 HSPB1 HSPD1 HSPE1 HSPH1 HTRA1 HYOU1 IARS1 IDH1 IDH3B IDI1 IGF2BP2 ILF3 ILK IMMT IMPDH2 IPO5 IQGAP1 ITGA3 ITGA6 ITGB1 ITGB4 ITPA JPT1 JPT2 JUP KARS1 KHDRBS1 KHSRP KIF5B KPNA2 KPNA4 KPNA6 KPNB1 KRT1 KRT18 KTN1 LAMA5 LAMC2 LARS1 LASP1 LDHA LDHB LEMD3 LETM1 LGALS1 LGALS3 LGALS7 LIMA1 LMNA LMNB1 LMNB2 LRPPRC LRRC47 LRRFIP1 LUC7L2 MACF1 MACROH2A1 MAGOH MAP1B MAP2K1 MAP4 MAPK1 MAPRE1 MARCKS MAT2A MAT2B MATR3 MCM3 MCM4 MCM5 MCM6 MCM7 MCTS1 MDH1 MDH2 MDK METAP2 MFGE8 MGST1 MGST3 MIF MOB1B MRPS16 MRTO4 MSN MT2A MTA2 MTCH2 MTDH MTHFD1 MYADM MYH10 MYH9 MYL12B MYL6 MYO1C MYOF NAA15 NACA2 NANS NAP1L1 NAP1L4 NARS1 NASP NDRG1 NDUFB10 NDUFS6 NEFM NES NEXN NME1 NME2 NOLC1 NONO NOP10 NOP56 NOP58 NPC2 NPM1 NPM3 NSFL1C NT5E NUCLEOLIN NUDC NUDT21 NUMA1 NUP35 NUP37 NUP93 OAT OLA1 OSTF1 OTUB1 P4HB PA2G4 PABPC1 PABPC4 PABPN1 PAFAH1B1 PAICS PAK3 PARK7 PARP1 PAWR PCBP1 PCBP2 PCMT1 PCNA PCNP PDAP1 PDCD6IP PDIA3 PDIA4 PDIA6 PDLIM1 PDXK PEBP1 PELP1 PFDN6 PFN1 PFN2 PGAM1 PGAM5 PGD PGK1 PGM1 PGRMC1 PHB1 PHB2 PHF6 PHGDH PIN4 PKM PKP3 PLEC PLIN3 PLOD2 PLP2 PMPCA PNP POP1 PPA1 PPIA PPIB PPID PPIL1 PPM1G PPME1 PPP1CB PPP1CC PPP2CB PPP2R1A PPP2R2A PPP3CB PPT1 PRDX2 PRDX3 PRDX5 PRDX6 PRKCSH PRKDC PRMT1 PRMT5 PRPF19 PRPF6 PRPF8 PSMA1 PSMA2 PSMA3 PSMA5 PSMA6 PSMA7 PSMB1 PSMB4 PSMB5 PSMB6 PSMB7 PSMC1 PSMC2 PSMC3 PSMC4 PSMC5 PSMC6 PSMD11 PSMD12 PSMD13 PSMD14 PSMD2 PSMD4 PSMD9 PSME2 PSME3 PSPC1 PTBP1 PTGES3 PTMA PTPA PTPN11 PUF60 PXN PYCR1 PYGB QDPR RAB10 RAB11A RAB14 RAB15 RAB18 RAB1A RAB21 RAB2A RAB35 RAB5C RAB6A RAB7A RAB8A RAC2 RAC3 RACK1 RAD23B RAN RANGAP1 RAP1B RARS1 RBBP4 RBBP7 RBM12 RBM14 RBM3 RBM39 RBM4 RBM8A RBMX RCC1 RCC2 RCN1 RDX RECQL REEP5 RER1 RHOC RNH1 RPL10 RPL10A RPL11 RPL12 RPL13 RPL13A RPL14 RPL15 RPL17 RPL18 RPL18A RPL19 RPL21 RPL22 RPL23 RPL23A RPL26 RPL26L1 RPL27 RPL28 RPL29 RPL3 RPL30 RPL31 RPL32 RPL34 RPL35 RPL36 RPL36AL RPL37A RPL38 RPL4 RPL5 RPL6 RPL7 RPL7A RPL8 RPL9 RPLP0 RPLP1 RPLP2 RPN1 RPS10 RPS11 RPS12 RPS13 RPS14 RPS15 RPS15A RPS16 RPS17 RPS18 RPS19 RPS2 RPS20 RPS21 RPS23 RPS27 RPS28 RPS3 RPS3A RPS4X RPS5 RPS6 RPS7 RPS8 RPS9 RPSA RRBP1 RTCB RTN3 RTN4 RUVBL1 RUVBL2 S100A10 S100A11 S100A16 S100A2 S100A6 SAE1 SARNP SCRN1 SDHA SEC61A1 SEC61B SELENOH SEPTIN11 SEPTIN9 SERBP1 SERPINB5 SERPINE1 SERPINH1 SET SF1 SF3A1 SF3A3 SF3B1 SF3B3 SFN SFPQ SFXN1 SH3BGRL3 SHMT1 SHMT2 SLC16A3 SLC25A11 SLC25A12 SLC25A3 SLC25A5 SLC25A6 SLC35F6 SLC3A2 SLC7A5 SLIRP SLK SMC1A SMC3 SNCG SND1 SNRNP200 SNRNP70 SNRPA SNRPB SNRPC SNRPD1 SNRPD2 SNRPD3 SNRPF SORD SPCS2 SPTAN1 SPTBN1 SRI SRM SRRM1 SRSF1 SRSF11 SRSF2 SRSF3 SRSF6 SRSF7 SSBP1 SSRP1 STAU1 STIP1 STMN2 STOML2 STRAP SUB1 SUCLG1 SUGT1 SULT1A3 SUPT16H SWAP70 TAGLN2 TALDO1 TARDBP TARS1 TBCA TBCB TCEA2 TCOF1 TCP1 TES TFRC TGFBI TGM2 THBS1 TJP2 TKT TLN1 TMED2 TMEM100 TMEM33 TMEM43 TMPO TMX1 TNPO1 TNS4 TOP1 TPD52L2 TPI1 TPM1 TPM3 TPM4 TPR TRA2B TRAP1 TRIM25 TRIM28 TRIP6 TRMT112 TTLL12 TUBA1C TUBA4A TUBB TUBB3 TUBB4B TUBB6 TUFM TXNDC5 TXNL1 TXNRD1 U2AF1 UAP1 UBA1 UBA2 UBA6 UBE2D3 UBE2NL UBE2Z UBQLN1 UCHL1 UGDH UQCRC1 UQCRC2 USP14 USP17L17 UTP18 UTS2 VAPA VARS1 VASP VCL VCP VDAC1 VDAC2 VIM VPS35 WARS1 WDR1 XRCC5 XRCC6 YARS1 YBX1 YWHAB YWHAE YWHAG YWHAH YWHAQ YWHAZ ZC3H14 ZYX
